Paper: PMC10106806
Gene lists read by software from the paper's tables and supplementary files (Rummagene). Names were converted to human gene symbols, whatever the organism studied; row order is not kept.

Column: jir-16-1533.nxml--Unnamed_0
Caption: the coefficients, although this 7 genes model exhibited excellent diagnostic performance (AUC=0.794) (Figure 10B, **Table 1**)  Variables in the Equation Based on 7 Genes ModelStep 1aCOL4A1CXCL1MMP1MMP12NID2TGFBIConstant
Genes (6): COL4A1, MMP1, TGFBI, NID2, CXCL1, MMP12
